Paper: PMC12082120
Source: Rummagene, which extracts columns of genes from supplementary tables. Genes are given as human symbols even where the study used another organism, and not in the table's order.

Column: mmc1.xlsx-Table_S1_-Diffusion-Hydrostatic_pressure; mmc1.xlsx-Table_S1_-Diffusion-Inflammation; mmc1.xlsx-Table_S1_-Diffusion-LPS; mmc1.xlsx-Table_S1_-Diffusion-mechanical_force; mmc1.xlsx-Table_S1_-Diffusion-Shear_stress; and 3 more
Genes (452): MAP2K1, PIK3CG, TTN, UBE2M, P2RY2, ACVR1B, NOS1, SHB, BAMBI, DDX5, CBY1, FOXA1, OSMR, UBE2D3, MRTFA, PRKCA, CTNNB1, BCL2, MALT1, SNW1, TEAD2, MAPK7, NR2C2, DAG1, BCL10, LTBP4, SMAD3, FOXH1, HIVEP3, CDKN1B, IKBKG, OTULIN, DAPP1, USF1, IL6ST, MTMR4, TIRAP, FYN, BGLAP, FADD, JAG1, DLL4, KAT5, NUMB, CARM1, IL1R1, UBE2L3, CAMK4, ITCH, WNT5A, IL1B, SYK, ROR2, TYK2, ANKRD23, SATB2, GSK3B, GLI3, CDKN1A, SHC2, PTPN11, PGR, STUB1, JAG2, N4BP1, CTBP1, IL12B, ARNT, SMAD6, TRADD, CDH1, ATP1B4, TRAF3, PIK3AP1, CRK, IL6R, MEN1, HIF1A, TRRAP, SLC9A1, SMAD7, SMURF1, NEDD4L, LBP, SMARCA4, CCN1, ESR1, CRLF1, CAV1, GREM1, JUN, WLS, APC, CSNK1A1, CSNK1E, ANKRD1, CDK1, ACVRL1, OPTN, PRKACB, FKBP1A, SCRIB, RIPK3, TICAM2, NPHP4, TRPV4, CREBBP, DUSP1, CNTF, CLIP3, ITGA2, SIGIRR, AMER1, HECW1, CASP8, ITGBL1, EP300, ATF1, SH2D2A, USP14, NEDD9, HDAC1, MMP1, IGF1R, PIEZO1, SPHK1, IL11, ZRANB1, SSPN, GPAM, CNTFR, PLEC, HSPB1, PARP1, TRAF1, GLI2, CSNK1G2, ZNF217, CTNNBIP1, CXCL8, IHH, DLK1, TJP2, FSTL3, GREB1, GATA3, DAAM1, GRK2, USF2, PRKCD, BTK, KANK1, ILK, TGFBR2, STK11, ITGA5, ZNF521, PTK2B, PLA2G4A, NKX3-2, COL9A1, CCN2, MAPK8, PFKP, CYLD, CTF1, SOCS1, ACTB, TFF1, MAP3K7, USP9X, JAK2, RALGDS, PTPN4, PANX1, BCAR1, GNB1, KCNK2, PORCN, CDC42, TCAP, NBEA, GTF2IRD1, ARRB2, RACK1, CCND1, ACTN2, KMT2D, MIB2, TRPC1, STK3, WIF1, NSMAF, ELK1, DMD, HMGB1, NFE2L2, PRKCB, NOTCH1, VAV1, ZFYVE16, TRAF6, GRB2, AAMP, TMEM63A, ACVR1C, YY1, TBP, MAP3K1, MAPK1, RBBP5, CAMK2B, PRMT1, KDR, WNT3A, COL10A1, MAF, ANKRD2, PIP5K1B, FZD3, YBX1, CTSD, KDM4B, BAX, BAIAP2, COL1A2, MYL2, CXCL9, CFLAR, STAT3, CDKN2B, PLCG2, FLT4, HES5, DVL2, H3C1, CYP1A2, MEF2C, MYC, ABL1, TRPC6, CTDP1, SOD2, SARM1, NCOA1, TFF3, FOS, COL1A1, LMNA, PYCR1, TRAF2, PIP5K1C, LIF, LGALS3, BTRC, DLL1, UHMK1, SP1, PIEZO2, ITGB1, CDC73, RASA1, NFKBIA, LIFR, SMAD2, FURIN, MKX, KLF2, STRAP, TLR4, PLA2G4C, RNF146, HAND2, DTNA, TGFB1, YWHAZ, RNF111, RBM14, HBEGF, PTGES3, KCNK4, CLCF1, CHUK, CYP1A1, USP34, AHR, TLE3, TRIM33, MYH2, CITED1, SP7, CNTN1, PDPK1, TMED5, SOCS3, PEA15, PRKAA2, VANGL2, HDAC3, ZFYVE9, CXXC4, GPER1, CREB1, RPS6KA5, MSX2, PFN1, PRICKLE1, LAMA2, XPO1, MAPKAPK2, EBAG9, PRG4, MAP2K2, NLRX1, MED1, BAG4, TERT, RELA, CXXC5, IRAK4, WWTR1, PTGS2, WWC1, YAP1, LEO1, MYB, JAK1, SOX9, TGFA, SPATA2, NRIP1, RAC1, RYK, NLK, STK4, NRP1, NCK1, PRKAR2A, IKBIP, LYN, SRF, KDM1A, SIRT1, NR5A2, MAFK, KPNA2, HDAC6, PRKCZ, CYBB, EDN1, CALM1, PTCRA, POU2F1, PLCE1, NCOA3, PLD2, PPM1A, CSRP3, TNF, WWP1, H2AC6, ATF2, AXIN1, SNX3, BPI, COL2A1, TNIP2, TLE5, UCMA, IL4, AKT1, CD22, FST, TANK, OSM, HSP90AA1, TWIST1, HDAC4, DACT1, MAP3K8, PTK2, PLCG1, RUVBL1, SRC, UBE2D1, JUNB, CBFB, DVL1, CHD8, PXN, IL11RA, CD14, IKBKB, ROCK1, IL1A, MYD88, TJP1, AXL, MAPK3, KCTD6, LRRC14, FLT1, STRN, NRP2, FHL1, RHOA, S1PR3, HDAC9, DNER, MMP3, MYLK, GLRX3, PMEPA1, FKBP4, ASH2L, CCDC88C, RB1, NLRC5, USP8, RUNX2, FOXO3, ULK1, STAT1, NFATC1, CBL, FZD4, FERMT2, BIRC5, PTPN6, IRAK3, SKI, ECSIT, MMP13, SMAD4, AXIN2, SERPINE1, XIAP, SOST, CDK11B, USP18, CXCL12, CHD1, IL6, HES1, RIPK1, PPM1D, NFKB1, CCL2, TICAM1, SMURF2, CYP1B1, AGTR1
